Gene lists read by software from the paper's tables and supplementary files (Rummagene). Names were converted to human gene symbols, whatever the organism studied; row order is not kept.

Genes (1375): A2M, ABCC4, ACKR1, ACKR2, ACKR3, ACKR4, ACO1, ACTA1, ACTG1, ACVR1B, ACVR1C, ACVR2A, ACVR2B, ACVRL1, ADA2, ADAR, ADCYAP1R1, ADIPOQ, ADIPOR1, ADIPOR2, ADM, ADM2, ADRB1, ADRB2, ADRM1, AEN, AGER, AGRP, AGT, AGTR1, AGTR2, AHNAK, AIMP1, AKT1, AKT2, AKT3, ALB, AMBN, AMELX, AMH, AMHR2, ANGPT1, ANGPT4, ANGPTL1, ANGPTL2, ANGPTL3, ANGPTL4, ANGPTL5, ANGPTL6, ANGPTL7, ANOS1, ANXA6, AP3B1, APLN, APLNR, APOBEC3A, APOBEC3C, APOBEC3F, APOBEC3G, APOBEC3H, APOD, APOH, APOM, AQP9, AR, ARAF, AREG, ARG2, ARRB1, ARTN, AVP, AVPR1A, AVPR1B, AVPR2, AZGP1, AZU1, B2M, BACH2, BCL10, BCL3, BDNF, BECN1, BID, BIRC5, BLNK, BMP1, BMP10, BMP15, BMP2, BMP3, BMP4, BMP5, BMP6, BMP7, BMP8A, BMP8B, BMPR1A, BMPR1B, BMPR2, BPHL, BPI, BPIFA1, BPIFA2, BPIFA3, BPIFB1, BPIFB2, BPIFB3, BPIFB4, BPIFB6, BPIFC, BRAF, BRD8, BST2, BTC, BTK, C3, C3AR1, C5, C5AR1, C5AR2, C8G, CACYBP, CALCA, CALCB, CALCR, CALCRL, CALR, CAMP, CANX, CARD11, CASP3, CAT, CBL, CBLB, CBLC, CCK, CCL1, CCL11, CCL13, CCL14, CCL15, CCL16, CCL17, CCL18, CCL19, CCL2, CCL20, CCL21, CCL22, CCL23, CCL24, CCL25, CCL26, CCL27, CCL28, CCL3, CCL3L1, CCL3L3, CCL4, CCL4L1, CCL4L2, CCL5, CCL7, CCL8, CCN1, CCN2, CCN3, CCR1, CCR10, CCR3, CCR4, CCR5, CCR6, CCR7, CCR8, CCR9, CCRL2, CD14, CD19, CD1A, CD1B, CD1C, CD1D, CD1E, CD209, CD22, CD244, CD247, CD28, CD320, CD3D, CD3E, CD3G, CD4, CD40, CD40LG, CD48, CD70, CD72, CD74, CD79A, CD79B, CD81, CD86, CD8A, CD8B, CDC42, CDH1, CDK4, CDNF, CELA1, CER1, CETP, CGA, CGB1, CGB2, CGB3, CGB5, CGB7, CGB8, CHGA, CHGB, CHIT1, CHP1, CHP2, CHUK, CIITA, CKLF, CLCF1, CLDN4, CLEC11A, CLEC4M, CMA1, CMKLR1, CMTM1, CMTM2, CMTM3, CMTM4, CMTM5, CMTM6, CMTM7, CMTM8, CNTF, CNTFR, COLEC10, COLEC12, CORT, CR2, CRABP1, CRABP2, CREB1, CRH, CRHR1, CRHR2, CRIM1, CRIPTO, CRIPTO3, CRLF1, CRLF2, CRLF3, CRP, CSF1, CSF1R, CSF2, CSF2RA, CSF2RB, CSF3, CSF3R, CSH1, CSH2, CSHL1, CSK, CSPG5, CSRP1, CST4, CTF1, CTLA4, CTSB, CTSE, CTSG, CTSL, CTSS, CX3CL1, CX3CR1, CXCL1, CXCL10, CXCL11, CXCL12, CXCL13, CXCL14, CXCL16, CXCL17, CXCL2, CXCL3, CXCL5, CXCL6, CXCL8, CXCL9, CXCR1, CXCR2, CXCR3, CXCR4, CXCR5, CXCR6, CYBB, CYLD, CYSLTR1, CYSLTR2, DAXX, DCD, DCK, DDX17, DEFA1, DEFA1B, DEFA3, DEFA4, DEFA5, DEFA6, DEFB1, DEFB103A, DEFB103B, DEFB104A, DEFB104B, DEFB105A, DEFB105B, DEFB106A, DEFB106B, DEFB107A, DEFB107B, DEFB108B, DEFB110, DEFB112, DEFB113, DEFB114, DEFB115, DEFB116, DEFB118, DEFB119, DEFB121, DEFB123, DEFB124, DEFB125, DEFB126, DEFB127, DEFB128, DEFB129, DEFB130A, DEFB130B, DEFB131A, DEFB131B, DEFB132, DEFB134, DEFB135, DEFB136, DEFB4A, DEFB4B, DES, DHX58, DKK1, DLL4, DMBT1, DUOX1, DUOX2, EBI3, ECD, ECPAS, EDN1, EDN2, EDN3, EDNRA, EDNRB, EED, EGF, EGFR, EIF2AK2, ELANE, ELAVL1, ELN, ENDOU, ENG, EPGN, EPO, EPOR, EPPIN, ERAP1, ERAP2, EREG, ESM1, ESR1, ESR2, ESRRA, ESRRB, ESRRG, F2R, F2RL1, FABP12, FABP2, FABP3, FABP4, FABP5, FABP6, FABP7, FABP9, FAM3B, FAM3C, FAM3D, FAS, FASLG, FCER1G, FCGR2B, FCGR3A, FCGR3B, FCGRT, FCN2, FGA, FGF1, FGF10, FGF11, FGF12, FGF13, FGF14, FGF16, FGF17, FGF18, FGF19, FGF2, FGF20, FGF21, FGF22, FGF23, FGF3, FGF4, FGF5, FGF6, FGF7, FGF8, FGF9, FGFR1, FGFR2, FGFR3, FGFR4, FGFRL1, FGR, FIGNL2, FLT1, FLT3, FLT3LG, FLT4, FOS, FPR1, FPR2, FSHB, FSHR, FURIN, FYN, GAL, GALP, GALR2, GALR3, GAST, GBP2, GCG, GCGR, GDF1, GDF10, GDF11, GDF15, GDF2, GDF3, GDF5, GDF6, GDF7, GDF9, GDNF, GFAP, GH1, GH2, GHR, GHRH, GHRHR, GHRL, GHSR, GIP, GIPR, GKN1, GLP1R, GLP2R, GMFB, GMFG, GNAI1, GNLY, GNRH1, GNRH2, GNRHR, GPER1, GPHA2, GPHB5, GPI, GPR17, GPR32, GPR33, GRAP2, GRB2, GREM1, GREM2, GRK2, GRN, GRP, GSK3B, GUCA2A, GZMB, HAMP, HBEGF, HCK, HCST, HDAC1, HDGF, HDGFL3, HFE, HGF, HJV, HLA-A, HLA-B, HLA-C, HLA-DMA, HLA-DMB, HLA-DOA, HLA-DOB, HLA-DPA1, HLA-DPB1, HLA-DQA1, HLA-DQA2, HLA-DQB1, HLA-DRA, HLA-DRB1, HLA-DRB3, HLA-DRB4, HLA-DRB5, HLA-E, HLA-F, HLA-G, HMGB1, HMOX1, HNF4A, HNF4G, HRAS, HRG, HSP90AA1, HSP90AB1, HSPA1A, HSPA1B, HSPA1L, HSPA2, HSPA4, HSPA5, HSPA6, HSPA8, HTN1, HTN3, HTR1A, HTR3A, HTR3B, HTR3C, HTR3D, HTR3E, IAPP, ICAM1, ICAM2, ICOS, IDO1, IFI30, IFIH1, IFITM1, IFNA1, IFNA10, IFNA13, IFNA14, IFNA16, IFNA17, IFNA2, IFNA21, IFNA4, IFNA5, IFNA6, IFNA7, IFNA8, IFNAR1, IFNAR2, IFNB1, IFNE, IFNG, IFNGR1, IFNGR2, IFNK, IFNL1, IFNL2, IFNL3, IFNLR1, IFNW1, IGF1, IGF1R, IGF2, IGF2R, IGH, IGK, IGL, IKBKB, IKBKE, IKBKG, IL10, IL10RA, IL10RB, IL11, IL11RA, IL12A, IL12B, IL12RB1, IL12RB2, IL13, IL13RA1, IL13RA2, IL15, IL15RA, IL16, IL17A, IL17B, IL17C, IL17D, IL17F, IL17RA, IL17RB, IL17RC, IL17RD, IL17RE, IL18, IL18R1, IL18RAP, IL19, IL1A, IL1B, IL1R1, IL1R2, IL1RAP, IL1RN, IL2, IL20, IL20RA, IL20RB, IL21, IL21R, IL22, IL22RA1, IL22RA2, IL23A, IL23R, IL24, IL25, IL26, IL27, IL27RA, IL2RA, IL2RB, IL2RG, IL3, IL31, IL31RA, IL32, IL33, IL33R, IL34, IL36A, IL36B, IL36G, IL36R, IL36RN, IL37, IL38, IL3RA, IL4, IL4R, IL5, IL5RA, IL6, IL6R, IL6ST, IL7, IL7R, IL9, IL9R, ILK, INHA, INHBA, INHBB, INHBC, INHBE, INPP5D, INS, INS-IGF2, INSL3, INSL4, INSL5, INSL6, INSR, IREB2, IRF1, IRF3, IRF5, IRF7, IRF9, ISG15, ISG20, ISG20L2, ITGAL, ITGAV, ITGB2, ITK, JAG1, JAG2, JAK1, JAK2, JUN, JUND, KCNH2, KDR, KIR2DL1, KIR2DL2, KIR2DL3, KIR2DL4, KIR2DL5A, KIR2DS1, KIR2DS3, KIR2DS4, KIR2DS5, KIR3DL1, KIR3DL2, KIR3DL3, KITLG, KL, KLKB1, KLRC1, KLRC2, KLRC3, KLRC4, KLRD1, KLRK1, KNG1, KRAS, LACRT, LALBA, LANCL1, LAT, LBP, LCK, LCN1, LCN10, LCN12, LCN15, LCN2, LCN6, LCN8, LCN9, LCNL1, LCP2, LEAP2, LECT2, LEFTY1, LEFTY2, LEP, LEPR, LGMN, LGR4, LGR5, LGR6, LHB, LHCGR, LIF, LIFR, LILRB3, LIMS1, LMBR1, LMBR1L, LOC102723407, LOC102724971, LPA, LRP1, LRSAM1, LTA, LTB, LTB4R, LTB4R2, LTBP1, LTBP2, LTBP3, LTBP4, LTBR, LTF, LYN, LYZ, MALT1, MANF, MAP2K1, MAP2K2, MAP3K14, MAP3K8, MAPK1, MAPK14, MAPK3, MAPK8, MAPT, MARCO, MASP1, MASP2, MAVS, MBL2, MC1R, MC2R, MC3R, MC4R, MCHR1, MCHR2, MDK, MET, MIA, MICA, MICB, MIF, MLN, MLNR, MMP12, MMP9, MPL, MPO, MR1, MSR1, MSTN, MTNR1A, MTNR1B, MUC4, MUC5AC, MX1, MX2, MYDGF, NAMPT, NCK1, NCK2, NCOR2, NCR1, NCR2, NCR3, NDP, NDRG1, NEDD4, NENF, NEO1, NFAT5, NFATC1, NFATC2, NFATC3, NFATC4, NFKB1, NFKBIA, NFKBIB, NFKBIE, NFKBIZ, NFYA, NFYB, NFYC, NGF, NGFR, NLRX1, NMB, NMBR, NOD1, NOD2, NODAL, NOS1, NOS2, NOX1, NOX3, NOX4, NOX5, NPFF, NPPA, NPPB, NPPC, NPR1, NPR3, NPY, NR0B1, NR0B2, NR1D1, NR1D2, NR1H2, NR1H3, NR1H4, NR1I2, NR1I3, NR2C1, NR2C2, NR2E1, NR2E3, NR2F1, NR2F2, NR2F6, NR3C1, NR3C2, NR4A1, NR4A2, NR4A3, NR5A1, NR5A2, NR6A1, NRAS, NRG1, NRG2, NRG3, NRG4, NRP1, NRP2, NRTN, NTF3, NTF4, NTS, NUDT6, OAS1, OASL, OBP2A, OBP2B, OGFR, OGN, OLR1, OPRD1, OPRK1, OPRL1, OPRM1, ORM1, ORM2, OSGIN1, OSM, OSMR, OSTN, OXT, OXTR, PAEP, PAK1, PAK2, PAK3, PAK4, PAK5, PAK6, PCSK1, PCSK2, PDCD1, PDF, PDGFA, PDGFB, PDGFC, PDGFD, PDGFRA, PDGFRB, PDGFRL, PDIA2, PDIA3, PDK1, PDYN, PENK, PF4, PF4V1, PGC, PGF, PGLYRP1, PGLYRP2, PGLYRP3, PGLYRP4, PGR, PGRMC2, PI15, PI3, PIK3CA, PIK3CB, PIK3CD, PIK3CG, PIK3R1, PIK3R2, PIK3R3, PIK3R5, PLA2G2A, PLAAT4, PLAU, PLAUR, PLCG1, PLCG2, PLSCR1, PLTP, PLXNA1, PLXNA2, PLXNA3, PLXNA4, PLXNB1, PLXNB2, PLXNB3, PLXNC1, PLXND1, PMCH, PML, PMP2, PNOC, POMC, PPARA, PPARD, PPARG, PPBP, PPIA, PPP3CA, PPP3CB, PPP3CC, PPP3R1, PPP3R2, PPP4C, PPY, PRDX1, PRDX2, PRF1, PRKCA, PRKCB, PRKCG, PRKCQ, PRL, PRLH, PRLHR, PRLR, PROC, PROCR, PROK1, PROK2, PRTN3, PSMB8, PSMC1, PSMC2, PSMC3, PSMC4, PSMC5, PSMC6, PSMD1, PSMD10, PSMD11, PSMD13, PSMD14, PSMD2, PSMD3, PSMD4, PSMD5, PSMD6, PSMD7, PSMD8, PSME1, PSME2, PSME3, PSPN, PTAFR, PTGDR, PTGDR2, PTGDS, PTGER1, PTGER2, PTGER3, PTGER4, PTGFR, PTGS2, PTH, PTH1R, PTH2, PTH2R, PTHLH, PTK2, PTK2B, PTN, PTPN11, PTPN6, PTPRC, PTX3, PYY, QRFP, R3HDML, RABEP1, RABEP2, RAC1, RAC2, RAC3, RAET1E, RAET1G, RAET1L, RAF1, RARA, RARB, RARG, RASGRP1, RASGRP3, RBP1, RBP2, RBP4, RBP5, RBP7, REG1A, REG3G, RELA, RELB, RETN, RETNLB, RFX5, RFXANK, RFXAP, RHOA, RIGI, RLN1, RLN2, RLN3, RNASE2, RNASE3, RNASE7, RNASEL, ROBO1, ROBO2, ROBO3, RORA, RORB, RORC, RSAD2, RXFP1, RXFP2, RXFP3, RXRA, RXRB, RXRG, S100A1, S100A10, S100A11, S100A12, S100A13, S100A14, S100A16, S100A2, S100A3, S100A5, S100A6, S100A7, S100A7A, S100A8, S100A9, S100B, S100G, S100P, S100Z, S1PR1, S1PR2, SAA1, SAA2, SBDS, SCG2, SCGB3A1, SCT, SCTR, SDC1, SDC2, SDC3, SDC4, SECTM1, SEM1, SEMA3A, SEMA3B, SEMA3C, SEMA3D, SEMA3E, SEMA3F, SEMA3G, SEMA4A, SEMA4B, SEMA4C, SEMA4D, SEMA4F, SEMA4G, SEMA5A, SEMA5B, SEMA6A, SEMA6B, SEMA6C, SEMA6D, SEMA7A, SEMG1, SEMG2, SEPTIN7, SERPINA3, SERPIND1, SFTPA1, SFTPA2, SFTPD, SH2D1A, SH2D1B, SH3BP2, SHC1, SHC2, SHC3, SHC4, SKIC2, SLC10A2, SLC11A1, SLC22A17, SLC29A3, SLC40A1, SLIT1, SLIT2, SLPI, SLURP1, SOCS1, SOCS3, SOD1, SORT1, SOS1, SOS2, SP1, SPAG11A, SPAG11B, SPINK5, SPP1, SRC, SST, SSTR1, SSTR2, SSTR5, STAB2, STAT1, STAT3, STC1, STC2, STING1, SYK, SYTL1, TAC1, TACR1, TAFA1, TAFA2, TAFA3, TAFA4, TAFA5, TANK, TAP1, TAP2, TAPBP, TAPBPL, TBK1, TCF7L2, TCHHL1, TEC, TEK, TFR2, TFRC, TG, TGFA, TGFB1, TGFB2, TGFB3, TGFBR1, TGFBR2, TGFBR3, THBS1, THPO, THRA, THRB, TIE1, TINAGL1, TK2, TKFC, TLR1, TLR2, TLR3, TLR4, TLR7, TLR8, TMPRSS6, TMSB10, TMSB15A, TMSB15B, TMSB4X, TMSB4Y, TNC, TNF, TNFAIP3, TNFRSF10A, TNFRSF10B, TNFRSF10C, TNFRSF10D, TNFRSF11A, TNFRSF11B, TNFRSF12A, TNFRSF13B, TNFRSF13C, TNFRSF14, TNFRSF17, TNFRSF18, TNFRSF19, TNFRSF1A, TNFRSF1B, TNFRSF21, TNFRSF25, TNFRSF4, TNFRSF6B, TNFRSF8, TNFRSF9, TNFSF10, TNFSF11, TNFSF12, TNFSF13, TNFSF13B, TNFSF14, TNFSF15, TNFSF18, TNFSF4, TNFSF8, TNFSF9, TOR2A, TPM2, TPT1, TRAF3, TRH, TRHR, TRIM22, TRIM27, TRIM5, TRPC4AP, TSHB, TSHR, TSLP, TUBB3, TXK, TXLNA, TYK2, TYMP, TYROBP, UBR1, UBXN1, UCN, UCN2, UCN3, ULBP1, ULBP2, ULBP3, UMODL1, UNC93B1, UTS2, UTS2B, VAV1, VAV2, VAV3, VCAM1, VDR, VEGFA, VEGFB, VEGFC, VEGFD, VGF, VIM, VIP, VIPR1, VIPR2, VTN, WFDC2, WFIKKN1, WNT5A, XCL1, XCL2, XCR1, ZAP70, ZC3HAV1, ZC3HAV1L, ZYX
Column: CAM4-10-6561-s004.xls-Table_S1_Immune-related_genes-Table_S1_Immune-related_genes_ir-genes_from_the_ImmPort_database_http_www_immport_org
Caption: Then obtain of irlncRNA through the correlation of the certified immune‐related genes (ir‐genes) (Table **S1**)  Table S1  Click here for additional data file

Paper: PMC8446415
